Paper: PMC12702431
Gene lists read by software from the paper's tables and supplementary files (Rummagene). Names were converted to human gene symbols, whatever the organism studied; row order is not kept.

Column: main.nxml-Table_2-Gene; mmc1.docx-0-Gene; mmc1.docx-1-Gene
Genes (12): ADGRE5, CYP2A6, ESRRA, HLA-A, HLA-B, HLA-DQA1, HLA-DRB1, IGFN1, LILRA2, NBPF8, PABPC1, RFPL4AL1

Column: main.nxml-Table_3-Gene; main.nxml-Table_4-Gene; mmc1.docx-2-Gene
Genes (5): ESRRA, HLA-A, HLA-B, HLA-DQA1, HLA-DRB1
